Paper: PMC10245588
Source: Rummagene, which extracts columns of genes from supplementary tables. Genes are given as human symbols even where the study used another organism, and not in the table's order.

Column: NIHPP2023.05.15.540704v2-supplement-6.pdf-0-HUGO_ID; nihpp-2023.05.15.540704v2.pdf-4-HUGO_ID
Caption: probe the role of transmembrane water flow in chemoattractant-stimulated morphogenesis and movement (Fig. 1A; **fig. S1A**)
Genes (41): CT47A6, RFT1, SKA1, COPS3, TP53TG3C, MRPL20, PIK3CG, TPR, RNF111, WDR83, ESCO2, TOPBP1, SLC9A1, SETD1A, TMX3, THG1L, MARS2, SLC25A26, STAT3, TPI1, SLC4A2, MRPL17, NR1H2, ELOB, GANAB, MSMB, RPS2, MOGS, PPP2R2A, FPR1, AP3M1, C1QB, CANX, NUP35, PARP12, CA2, UHRF1, GRXCR2, UTP11, MARCHF7, MMGT1

Column: NIHPP2023.05.15.540704v2-supplement-6.pdf-1-HUGO_gene_name; nihpp-2023.05.15.540704v2.pdf-5-HUGO_gene_name
Caption: probe the role of transmembrane water flow in chemoattractant-stimulated morphogenesis and movement (Fig. 1A; **fig. S1A**)
Genes (5): FPR1, SLC9A1, CA2, PIK3CG, SLC4A2
